Paper: PMC7534640
Gene lists read by software from the paper's tables and supplementary files (Rummagene). Names were converted to human gene symbols, whatever the organism studied; row order is not kept.

Column: EMBR-21-e50662-s003.xlsx-FAM111A_WT_interactome-Gene_names
Caption: but not PCNA itself as a major replication fork‐associated cellular FAM111A‐binding partner (Fig 2G; **Dataset EV1**)  Dataset EV1  Click here for additional data file
Genes (1505): ETFA P4HA1 NEK7 PPIG COL8A1 RCN1 SEC61A1 PSMD10 AMPD2 TTLL12 RPL8 CRYAB DICER1 KPNB1 RAB34 LRRC59 CDC42 HSPH1 EZHIP RPL34 AGL GOLGA4 ZC3H18 SLTM API5 FLNA SARNP PSMA5 NGDN PSMD3 RPS17 TLN1 EIF2S2 PYGB BLMH SRSF6 NAMPT SNU13 CRIPT CRTAP ESD SRPRA SFPQ SUMO2 DYNC1I2 ADNP DDX47 CAPN2 MTHFD1L STIP1 NUDT5 NOC2L NPLOC4 GNL3 DCTN4 DCD ZC3HAV1L UQCRB PYCR2 ZNF638 ZBTB1 RPL22 CTSZ SMARCD2 TEX10 RTF2 EIF3I CSTB SNW1 LSG1 DIS3 CAT YARS1 FADS2 PRDX1 MRPL45 LIG1 ANXA6 ALDOA FDPS RCN2 DDX10 RPL13 MRPS15 RANBP1 XRCC6 SERBP1 CEBPZ POLD2 PRMT5 FKBP3 KTN1 ARF4 MYO1B SAP18 OSBPL3 PRKDC DNMT1 KPNA2 TMSB4X TACO1 PRPF40A ILK NOL9 ADAR EEF2 U2AF2 TIPRL TALDO1 ETHE1 NENF FUBP3 PSMC1 DUSP12 TCP1 MDH2 DKC1 NSA2 CCT2 EFTUD2 VPS4B EIF2B2 POR SMARCA4 MAT2B MTCH2 TCF25 RPL15 ECHDC1 ETFB ARHGEF40 EWSR1 DBI PFKL TWF1 KPNA6 RPL6 HAGH USP39 GNL1 PFN1 EIF2B4 TRMT1 MAGEB2 CPSF1 GTF3C4 RDX CAST ADH5 FDXR EBNA1BP2 ALDH1B1 HADHA DHX37 RHOG ABCE1 RPL11 PRKCSH RHOA RPL35 ANP32E PRDX4 METAP1 PSMA6 GSTP1 PELO IGF2BP2 HADHB MRPS18B FSCN1 GLO1 SMC4 SQSTM1 PLCG1 RPSA TOP2B PRPF8 ADSS2 SMU1 RPL23 SNX33 CYC1 MDC1 CAND1 DHX30 OXCT1 DSG1 HINT1 FRG1 RPL7A FYTTD1 TOP2A APEX1 UBR5 GEMIN5 EIF2B5 COPB2 PDIA4 SLC2A1 CANX EDF1 ASPSCR1 ARPC2 ALYREF GLYR1 GPRASP2 CALD1 ATP5F1C ALG1 PRDX3 PAK2 TNPO1 ACP1 IMPDH2 RPS15 PNN RAMAC CAPN1 P3H1 ATAD3A NAA35 CMTR1 PSMC4 ACLY CBX5 SRP72 TXNDC9 TRIM25 EIF2B1 DPYSL2 DCAF8L2 MDH1 AIMP1 UGGT1 MYH9 TMX1 PURB HACD3 POP4 DDX23 MRPL14 PLK1 DNAJB6 PPP1R13L ENO1 ABCF1 TKT GYS1 HDGF TWF2 CALR YWHAQ SMARCA2 MTREX ACTR1A ADD3 PJA2 UTP6 ARVCF DDX1 EIF6 RPS19 BAZ2A PRPS1 TENT4B RPS13 MRPS2 DDX39A SLC25A5 H1-1 ACO2 CPSF7 NONO BTF3 NNMT YWHAB PPP6R2 ZC3H4 ELOB AHSA1 RPL35A ARPC3 PHPT1 XRN2 PHB1 POLR2H HNRNPM MOGS TUBB6 CBR1 RMP64 EMG1 METAP2 SRSF1 PCK2 YTHDC1 MVP GATAD2B MAPK1 AKAP8L ARL3 IDH3B DSP MEPCE RPL29 PCBP2 RCC2 DLGAP5 PDLIM5 VCL FOXK1 RSL1D1 PAPSS1 SPTBN1 INCENP UBA1 USP16 TRIP12 PDIA6 UQCRC2 TBL1XR1 CASP14 COX5B PSMD12 WDR36 DSC1 PDIA3 DCAF1 EIF3F MYO1C USP36 ADPRS HDAC2 PYCR1 EHD1 ALDH4A1 MAP2K1 HMGN2 P4HA2 CTSB ACTN1 MESD FUS RPS9 HDHD5 RPLP2 RAB10 NHERF1 ZC3H15 RFC3 CRABP2 CCT4 TRMT112 THRAP3 SH3BGRL3 SCRN1 PSPH PSPC1 RPS15A P4HB DNAJB11 SPATS2L MCM7 RP9 EPB41L2 CELF1 PTGES3 HNRNPDL MYL6 UBE2O NUP37 RPL9 RPS18 RPS4X S100A2 NES DDX20 NUP98 SNRPD3 OTUB1 GLS NNT PIN1 EEF1B2 ALDH7A1 RAB1A POLD1 CPSF2 FEN1 TIMM50 AP2B1 RARS1 TSLIG3A USO1 KIF2A ARHGEF2 EPHA2 HNRNPA0 ARF6 SNRNP200 G3BP2 SKIC3 RFC1 HDAC6 CTTN FBL SURF6 POGZ UBE2K NOP10 CAD TIGAR RBBP4 RFC2 RPL27 SFN EHD4 LUC7L3 IQGAP1 SMARCB1 ATP2A2 CPSF3 LBR RAD23B KAT7 FNDC3B CCT6A LARP1 CYB5R3 ZCCHC17 ZNF281 SAE1 GDI2 RBM5 NOL10 WDR82 KHSRP PDLIM7 FTSJ3 HEATR1 SERPINH1 DDX28 ACTR2 MRPL4 LLPH SDHA CSRP1 GALK1 CNDP2 TIAL1 MAPRE2 SDF4 FHL1 RPL22L1 MSH2 HNRNPF KIF2C ZC3H11A CCT7 AK3 EIF4A3 ETF1 YTHDC2 PPAT RPL12 PPP1CA PEBP1 EIF5B SBDS DDI2 BOLA2 DYNC1H1 AP3D1 TOMM70 POLRMT CCT8 RBM25 SERPINB12 CDV3 CRMP1 CRIP2 AK4 UTP23 PGM1 SDF2L1 EFHD2 NUDC MYEF2 IPO7 HNRNPA3 RPS23 SUCLG1 IK CLU GATAD2A UBE3A ARG1 SNTB2 PSMB5 CTNND1 MCM2 SMCHD1 LRRC40 SLC25A13 FAM120A ZNF512 FAHD2A AKAP8 MFAP1 TJP1 LTA4H MCM4 FABP5 AATF POLD3 FKBP10 AAAS CDC42EP1 OAT ATP1A1 SPRYD3 PCMT1 DHX36 TAGLN2 TOMM34 DLST PMM2 SRPK1 DDB1 TCERG1 FAM111B FECH TOE1 PC ARPC1B SCFD1 VCP VAT1 USP9X C1orf35 GNAI3 EDIL3 FERMT2 HK1 MTHFD1 ILF3 HNRNPD PPT1 RRP8 TXNRD1 PYCR3 TOP3B LARS1 MAT2A SLC25A1 FUBP1 TXN ZYX CDC5L NIPSNAP2 STK4 LGALS7 PLIN3 EXOSC1 CAVIN1 GPT2 NCBP2 PAFAH1B3 MRPS5 RALY ACSL3 CLNS1A PPP6C WAPL NSF NAT10 PCNA STAMBP DDX51 AKR1B1 WDR70 NASP DDX21 CPSF6 ANXA3 NACA DAP3 NT5C MRPS23 BAZ1B ABLIM1 ATIC COPG1 HNRNPC SF3B2 TBCA DHX38 ISG15 MYG1 COX4I1 EIF4A1 TUBB4A SMARCA5 TPI1 UBE2L3 NRDC CAPRIN1 FKBP2 MAGED2 HNRNPH1 PCBP1 ASS1 SRP54 ANP32A SNRPA1 SDHB LASP1 DIMT1 LRRC47 PGAM5 ACO1 NUDT21 DLAT VDAC2 NIPSNAP1 DDX18 MPHOSPH10 USP14 RBM12 XRCC5 RBM39 FBXO45 MAGEC1 SERPINB3 DPF2 TP53I3 HMGB2 TBCB LPP IMPA1 PRKCA PBRM1 ZNF22 SEC23A DHX16 MRPL13 SLIRP HDLBP WDR3 PSMC2 GAPDH WDR18 EIF3L MRPS22 TPT1 AZGP1 ACTR3 TUBB SFXN1 MIF CALU NKRF RPS24 DDX54 EIF4G2 RPL27A UBR4 MAP4 NAP1L1 JPT1 SPATS2 MRPS7 RBM8A FARSA SYNCRIP MAP2K3 HNRNPH3 YWHAE NAGK AIP ELOA PMVK ATP6V1E1 MRPS31 PFKP OGT GPATCH4 NOC3L POLDIP3 SAMHD1 YWHAG U2AF1 RPL7L1 DSTN LAS1L PABPC4 UNC45A NMD3 CLPX NME7 PDAP1 DHX9 CPOX PFKM NOP56 RPL3 POP1 PRKRA PDS5B RNPS1 SEH1L TSLIG3B LYAR DNAJC10 DDX6 MAP1B SMC2 TRA2B DDX52 CETN2 PDLIM2 NEMF RPL19 RBM14 ATP5F1B AKR7A2 PCNP SND1 WDR12 EIF5 DBN1 DNTTIP2 TARS1 TIMM44 MARK2 MSH6 SFXN3 ANLN PKM SERPINB5 STK24 ZMYM4 SIN3A NIFK ERO1A RELA ACADVL CHORDC1 HNRNPK HBS1L DDX5 RANBP2 DMAP1 CHD3 ERP29 FH SCRIB ANXA1 GCN1 PUF60 FN3KRP LAP3 NCAPD2 PDLIM4 KRR1 RPL32 SEPTIN10 PARP12 ACOT9 NUP107 EIF2A CPNE1 HDAC1 PLOD1 NAA15 SRRM2 SLC25A3 KPNA1 STOML2 EIF3G STARD13 SNX18 RAB7A HMGCS1 PPP2R2A SNRPD1 RFC4 NXF1 LDHB TUBA4A SEC13 SMC1A RFC5 MRPL38 PLRG1 NKAPL LDHA MAGED1 SERF2 EZR TUBB3 PFN2 TRAP1 PTPN11 RPS7 PAF1 RRM1 VIM FLII GFPT1 SF3B3 PAK1IP1 CPNE3 PDHA1 PSMD14 NIT1 C1QBP PUM3 AHCY ROCK2 ANP32B CDC37 EEF1D QNG1 SF3A2 NMT1 PYGL RBM34 MOV10 SF3A3 ABHD14B VRK2 RPL36 CCAR1 CTBP2 STT3A AHCTF1 TECR RPS3 ALDH9A1 EPPK1 ZNF326 STEAP3 UTP3 DNAJA2 AGPS SUPT16H MCM3 SMS EIF3J RRAS2 HSPA5 UBAP2L PIK3C2A CBX3 YWHAZ RPS16 KPRP L2HGDH NOP14 RUVBL2 PARK7 MYDGF AP3B1 MCCC2 BMS1 WDR75 SOD1 CSE1L MMP14 PPIH C8orf82 PRPF19 SHMT2 PSMA1 SRM CLIC1 HSPD1 CTPS1 DDX46 DHCR7 CALML5 CKB ELAVL1 MRPL3 SEC63 COTL1 GSK3B RPF2 CAPNS1 SMC3 AHNAK RPAP3 CAPZB BUB3 SRRM1 ENAH TMPO ABCF2 HSPA4 RPA1 SETX HINT2 BBX GALE LRPPRC RPS5 SEC16A UBL4A NDUFA10 RPL10A POLR1C ZNF384 DNAJC9 KIFBP NCCRP1 TJP2 ZNF280C KIF5B MTHFD2 WDR46 LRP1 RPS6 ADSL UTP15 TUBA1C MAP2K2 NT5DC2 BUD23 PDE12 NQO1 MAD2L1 PMPCA NUFIP2 SUGP2 KRT18 HSP90AB1 NANS RPS19BP1 EIF3E DDX24 NPEPPS CFL1 TAGLN COPE NSUN2 RECQL SUMO1 MAP7D1 COPB1 CYRIB USP5 RAB13 XPO1 GOT2 HUWE1 TUFM TUBB4B B2M DYSF FAF2 DHRS2 PES1 MYH14 DDX42 ANXA5 SEC31A HSD17B4 KIAA1217 CDSN SNRNP70 PRPF3 UTP4 WDFY1 PGD IFI16 PSMD1 ANKRD17 PPM1A PTPN1 DNAJB5 MKI67 IARS2 STAU1 EIF3B RPN2 WDR43 PDCD11 PLEKHA5 MRPS35 SART3 DHX57 CCT3 CCN1 H1-2 TFG SEC24C PSMD2 SNRPD2 MSI2 DARS2 LSM12 TXNDC12 MKRN2 REXO4 GSTO1 MTPN MYCBP2 RPL14 RPL5 SF1 PXN ACOT7 MRPL24 HSD17B10 STRAP PRKCD CNP RPS20 RPF1 ERLIN1 POLR2C U2SURP FLNC IDH1 DDX27 ACAT1 EIF4G1 MYH10 CHID1 IL18 ATAD2 FBXL18 HGS GART CSDE1 EIF2S1 EIF3M KHDRBS1 GRHPR NKAP SRSF7 EIF4E PAICS RPS3A VDAC1 TGM2 HSPB1 TXLNA HMGB3 SORD SEC23B POLR1A AP2S1 PTCD3 STAU2 EIF4B DNM2 AP2M1 AIMP2 DHX15 TAF15 NPM1 PDCD6IP SSRP1 EPB41L3 CLIC4 GRSF1 MRPL50 FLNB SCP2 TUBA3E NUP155 EIF2AK2 MRPL22 DHX29 PTMA STAT3 YKT6 RPS12 SF3B1 PRMT1 MACROH2A2 FASN YTHDF1 PPP2CB MAPRE1 IMMT PKP1 LMNB1 PNKP MRPL20 SSU72 ZNF207 RPN1 RPS8 RRP1 KARS1 SRSF2 AP2A1 FXR1 LIMA1 TRIP6 UAP1 ZMYM3 HNRNPH2 CTSD PPP3CA RPL28 PABPC1 DLD SEC22B UGDH PHF5A CSNK1A1 RRBP1 CCDC47 MACROH2A1 CCT5 NCAPG RPL21 IFT25 ACTN4 DNAJC8 DDOST ACBD3 SRRT DARS1 MRPS26 PSMC5 RANGAP1 RPL31 UHRF1 HNRNPUL1 PTBP1 DEK SNRPE CORO1C CHTOP LANCL1 DNAJC21 POLR1E GANAB SUCLG2 FAM111A H1-10 DNAJC7 ARGLU1 YTHDF3 SMARCC2 ASNS BOP1 IDH3A IQGAP3 SKP2 LLGL1 UBE2I PFDN6 NCLN ARMCX1 COX6B1 MRPL15 RRS1 PKP2 CARHSP1 CTNNB1 MSN ACIN1 OGFR MCM5 AP1M1 RUVBL1 CHD1L CPS1 APRT GNPNAT1 WDR45B TBL3 UBE2M DYNC1LI1 HSP90B1 SPTLC1 LGALS1 PSMD4 LOXL4 DTYMK NT5DC1 TOP1 SIRT1 TPM1 GNL2 ACAT2 GMPPA PSMG2 EXOSC10 UGP2 RPL23A RBM15 TSFM PLS3 RRP12 PSMC3 RPS2 CCAR2 ARHGDIA CAPZA1 DDX31 RIOX1 FHL2 CARS1 GNAI2 DDB2 SHC1 DDX50 CS CPSF4 H1-0 PHGDH HNRNPA2B1 CNN3 RBM3 PPIA TPM4 RPL38 OSGEP JUP PSMD13 ZFR RAN PPM1G ACAA2 PRPF6 CDC45 MANF NCKAP1 CAP1 PALLD EPRS1 PDPR TBCC SNX9 PPP2R1A PGK1 TGM3 PRDX6 KRT6B IDH3G DCAF13 SUB1 GPC1 CRNKL1 HIBCH H4C1 POLR2A SPTAN1 CLTC HNRNPAB GSTM3 CSRP2 CMPK1 ERCC3 SLC16A1 RBM28 TFRC ESYT1 RCC1 LMAN1 TRIM28 ELOC YTHDF2 SLC3A2 RACK1 LARP4 PTBP3 STAT1 RAB14 ATP5F1A HP1BP3 DBNL GTF3C1 PFAS NOP2 TXNL1 RPL18A RPS14 ANKRD28 NUP214 GPI PLCD3 ZC3HAV1 ILF2 CKAP4 EEF1G PLD3 TSG101 UTP14A YLPM1 XPC MRPS27 UPF1 GTF3C3 GBE1 BCLAF1 PRDX2 LRPAP1 TXNDC5 EIF3A RPL26 MATR3 EMD MRPL49 HTATSF1 ANXA11 NUP93 COPA PAPSS2 EIF3D G6PD NAA50 AK2 RPL4 RTCB CORO1B AFG3L2 UTP11 LIMS1 NOP58 PKN2 UTP20 PSMA3 TUBGCP3 PAFAH1B1 NUMA1 SRSF3 SCD IPO9 GMPPB SEPTIN9 TMED10 TUBB8 UBTF CNN1 YWHAH DRG1 RNH1 NSD2 DHCR24 ESF1 MAGEA4 ZBTB11 BUD31 GTPBP4 HSP90AA1 RPL7 PPIF PDHB BRIX1 COLGALT1 TP53RK BLVRB PRPF31 PSMC6 RPL24 PRKAA1 TMEM33 FARSB PDXP DNAJA1 CACYBP PHB2 HNRNPL PPIB UTP18 SUGT1 RECQL4 TXNDC17 SRSF11 MRPS9 BAZ1A IARS1 MEMO1 NSUN5 RPL30 CSTF1 EEF1A2 NARS1 HSPA9 LUC7L2 FKBP4 TYMS MTA2 GTF3C5 DNAJB1 WARS1 TMSB10 SGPL1 PHF6 RPS11 CUL4A SUPT5H DDX56 KLC1 PA2G4 HNRNPR TST STT3B CRKL ZNF185 NUMB WDR1 CHD4 KRI1 THOC3 RDH11 PWP2 CSTA CLTA RPL26L1 RAD50 ANXA7 VPS26A MCM6 SEC11A BLVRA NAP1L4 RPS27 RRP15 S100A9 PSMD11 NOP53 NUCLEOLIN NOB1 RRP1B CMSS1 NCAPH VARS1 G3BP1 RPL10 SON PLOD3 POLR2B SRP68 ERI1 ARCN1 PRDX5 DECR1 DNAJB2 AARS1 UFD1 AP1G1 POFUT1 VPS35 DDX17 RAB2A PDCD5 NOSIP GMPS UBE2Z HNRNPU SSR3 ATP5PO CCDC6 RPS21 MYO6 NDRG1 SREK1 RPS25 RPL37A RRM2 EML4 RTRAF TOR1AIP1 PMPCB PRPF4 STMN1 HSPA8 RPL18 BAG2 PARP1 MRTO4 PLAA PLEC PPA1 CNPY2 CHAMP1 MRPS34 HYOU1 NFXL1 CIAO1 RAE1 LMNA LMCD1 PPP6R3 ASPH ATP5PF LMNB2 UQCRC1 ALDH18A1 MISP KIF23 CTCF DPYSL3 MYBBP1A RPS27L MRPS25

Column: EMBR-21-e50662-s003.xlsx-FAM111A_WT_vs_D528G-Gene_names
Caption: but not PCNA itself as a major replication fork‐associated cellular FAM111A‐binding partner (Fig 2G; **Dataset EV1**)  Dataset EV1  Click here for additional data file
Genes (1507): ZC3H15 PAK1IP1 PA2G4 CTTN SKP2 ACOT9 CAT MAPRE2 TIMM50 MARK2 CRIP2 L2HGDH FN3KRP RPS9 ZFR FH ARPC3 LRPPRC IDH3G GSTM3 SNRPD2 AKAP8 NMD3 KPNA2 GRHPR DYNC1H1 PSMC2 ACAT1 NKRF NOP10 TBCA RPL35A MAGEA4 DLD PC UPF1 YTHDF3 MRPS18B ELOB MYG1 POGZ RPL5 SEPTIN9 IPO7 SKIC3 MYH9 ANXA1 LSG1 TXNRD1 MAGED1 MRPL13 EIF3D TFRC KPNA6 RRBP1 IK B2M RPL9 TFG DDX5 PPP6R2 CTSB USP9X PIK3C2A EIF3M CCT6A PTPN11 PRPF8 SF3A2 RPS27L UTP6 ZNF207 RPL7 PRKCSH BAZ2A G3BP1 MSI2 MMP14 THRAP3 CTSD HMGN2 YTHDF1 MRPS27 TXNDC12 AHSA1 RPL24 DAP3 SERF2 EIF4A3 EIF5B PSMC5 RBM5 ALDH9A1 TUBB3 DDX18 HSPB1 MAP2K3 EIF2S2 MDH1 ERP29 NOC2L PPP2R2A PAF1 MVP NKAP HINT2 SFPQ HDAC2 PLD3 RPS8 TUBB6 KPNB1 VAT1 DCTN4 ADH5 UBAP2L DDX50 PRKCD ASPSCR1 SF3A3 PLS3 S100A2 PDLIM2 TRIM25 PYGB TARS1 CAP1 SEH1L SEPTIN11 CIAO1 EPB41L2 CCDC47 EFHD2 SUPT5H YLPM1 SNTB2 NQO1 TRMT1 DNAJB11 OAT PMVK SRRM2 RALY PSMD3 GFPT1 KRR1 FBXL18 RPL29 GCN1 EEF1B2 EIF3G MAGEC1 PFAS RBM8A TKT UQCRB IQGAP1 GBE1 SRSF2 DTYMK PCK2 EXOSC1 MPHOSPH10 WDR82 EMG1 MRPS35 CCT5 DYNC1LI1 RRP1B ADSL LIG1 NPEPPS CDC42EP1 ZC3HAV1 DHX30 SRM DHRS2 CANX AKR7A2 EIF4E P3H1 GLYR1 UTP3 AGL PABPC1 GNAI2 UBR5 DHCR7 BBX PEBP1 NSUN5 HSPD1 TXNDC17 PUF60 WDFY1 MAP1B LMNB1 FADS2 SORD MRPS9 GPT2 RPS5 DHX36 LMNB2 MDC1 ANP32B GTF3C4 TOE1 GALE SMS ARL3 HNRNPL ZNF281 SFXN3 POFUT1 RFC4 H1-2 RTRAF PDLIM4 TSFM FUBP1 FXR1 ACTR1A MEPCE RPS14 DNAJC8 NOP53 ANXA11 GALK1 SLC25A1 SRSF6 SNRPD1 RRP1 STK24 IDH3A TOP3B SART3 RCC2 DHX16 PRDX6 BMS1 EMD PPIB LRRC47 CARHSP1 CALR ZCCHC17 MAT2A SMARCC2 DDX27 RRP15 CMPK1 YWHAG SERPINB5 RTCB DKC1 CTPS1 LDHB NOP2 COLGALT1 FAM111B HBS1L MRPS25 IMMT ACTR2 GYS1 OXCT1 FAM120A EBNA1BP2 RPL23 ATAD2 PARK7 PPP3CA MRPL24 PALLD MACROH2A1 PRMT1 TPT1 EIF2A UBA1 DDX47 FHL2 RBM25 SERPINB12 HMGB3 ERCC3 P4HA1 PTCD3 GPATCH4 LARP4 ANP32E CSTA SARNP STAT1 SUCLG2 ESYT1 RFC3 POLD1 NUDC HDHD5 NME7 STAT3 ACLY TGM3 OGT RPS11 PRMT5 SNRPA1 NASP VPS35 MRTO4 PSMC4 SEC22B MAP2K1 MCM7 RACK1 H1-0 PRPS1 CDSN MRPL4 CRYAB CHORDC1 RELA GSK3B DPYSL3 NPM1 EZR DDX1 GTF3C1 PPIF PDS5B PLOD3 TAF15 STAU1 WARS1 SCRIB TUBB4B MSH6 PSMB5 TECR SNW1 RECQL4 MIF DDX52 NUP93 FAF2 SFXN1 RPS15 FNDC3B AP1M1 PFKM RPS24 RBM39 LPP PLOD1 PES1 NOP58 USP36 MAGED2 DCAF1 CYB5R3 SMU1 AP1G1 LAP3 SLTM IMPDH2 RPL11 RPL30 RPL10 GNL3 HMGCS1 FOXK1 YTHDC1 SUGP2 NOSIP DNTTIP2 EDIL3 ERO1A TALDO1 PTBP3 MAPRE1 H4C1 SF3B2 RPL27A NACA NCCRP1 JUP SAP18 GPRASP2 GATAD2B MKI67 CETN2 POLDIP3 MCM5 TCF25 HNRNPUL1 DYSF WDR18 EPHA2 GDI2 HSP90AB1 CARS1 PLIN3 HTATSF1 XRN2 TIPRL CCT2 STMN1 PMPCA PARP1 RIOX1 CPSF7 NIPSNAP2 CAPZB FDPS TXNL1 TIGAR SPATS2L DNAJB5 PCMT1 AGPS WDR36 PPM1A HNRNPR SGPL1 TBCC RAD23B SMARCB1 MRPL45 NUP214 PDAP1 PRPF3 RAB7A CNDP2 LRRC59 PLEC MRPS22 LIMS1 XPO1 RPS12 ABHD14B SF3B3 RPS2 RPL14 NENF SNRNP200 ASNS POLR1E KIF5B HMGB2 CNP CMTR1 SHC1 RFC1 SEC13 LRP1 TAGLN CAPZA1 ACP1 CAVIN1 EIF3L LASP1 SRRM1 SCP2 NDUFA10 HAGH AZGP1 SEC24C ALDH4A1 DARS2 HNRNPM FDXR SEC23A NHERF1 H1-1 STRAP AHCY EML4 PMPCB TBL3 MRPL22 EEF1G HNRNPAB PHB2 UBTF ANP32A EIF3B STEAP3 CASP14 PRDX1 RAB34 OGFR SMARCA2 SDF4 SDHB WDR45B EPB41L3 KLC1 SMARCA4 WDR46 CNN3 PPIA RBM3 RANBP1 ALDH7A1 DNAJB6 EIF3A HDAC1 DHX57 MAP7D1 CLTA MOGS SEC16A RPL3 NAGK TXNDC9 VDAC2 TOMM70 TWF1 STARD13 RPL13 DSTN NIPSNAP1 GRSF1 ZNF638 PSMC6 UTP18 POLR2H UBL4A PIN1 ENO1 IDH1 DDI2 RPS25 DDX23 ARCN1 LGALS1 RPL38 POLD3 RPL7A LARS1 DHX37 RBM15 TUBA3E VRK2 TUBB4A TJP1 SQSTM1 DHX38 C8orf82 SURF6 SRRT PRPF40A RRAS2 NPLOC4 PRPF19 MYO1C CEBPZ PRKCA CHAMP1 DDX31 SF3B1 NRDC ETFA FAM111A EIF3F HSP90AA1 PDXP RANBP2 TMEM33 WDR43 ANXA3 TBL1XR1 PFN1 OTUB1 INCENP MRPS2 CPSF2 PDCD5 LBR MRPL38 HNRNPU BUD23 SRP54 KHSRP HNRNPH1 LIMA1 PLAA FLNA COPE PGD SLC16A1 NUP98 NUCLEOLIN AFG3L2 RPL21 RPS19BP1 ZC3HAV1L RRM2 SEC11A RPL36 NAA15 USP5 AP2S1 SNRPE DSG1 DUSP12 ZNF384 MYDGF GMPPB NCAPD2 IMPA1 APEX1 PPIG EIF2S1 CYRIB POP1 HDGF USO1 MEMO1 ABLIM1 RPF1 TPI1 U2AF1 NUDT5 NIFK NCLN TBCB TMED10 UTP11 PLRG1 U2SURP UBE2M LLPH BUB3 EWSR1 NGDN DDX46 USP16 PAFAH1B1 NT5DC1 RAD50 EIF2B1 RPL6 CUL4A SCRN1 RAB2A DDX10 EZHIP NOL9 MYO6 KHDRBS1 LDHA NUFIP2 FKBP4 EEF1D MATR3 MRPL50 CCT3 CDC42 PSPH TOP2B SRSF1 PRPF6 MDH2 AP2A1 SSRP1 SMARCA5 AIMP1 ANKRD17 PSMD12 RPL22 KIF2C HNRNPDL MAP2K2 EIF3I CYC1 ZBTB1 ESD FLNC SH3BGRL3 TGM2 SRP72 RBM28 SMC1A STT3A CAPNS1 ARPC2 ACTN1 DLGAP5 SOD1 COX6B1 TRIM28 TNPO1 RRM1 FKBP3 CAD NUMB CHD3 ISG15 BAZ1B RPN2 ALDH18A1 FKBP10 SNRNP70 NEMF MTA2 RPL15 PYCR3 HNRNPH2 SLIRP SLC25A13 ZNF22 AKR1B1 RRS1 SRPK1 TRAP1 JPT1 BLMH NUP37 IL18 VCL CTCF ACBD3 SDHA GTPBP4 LOXL4 ARMCX1 PLCG1 PDIA4 RPL8 ZC3H18 SON UQCRC1 DDX42 UGDH USP14 CLNS1A CORO1C STAMBP TXN CTNNB1 TMPO PPM1G ACAA2 NAA35 SERPINH1 GLO1 AARS1 CRABP2 RAB13 UBE3A LUC7L2 TP53I3 ZBTB11 YKT6 VPS26A DHCR24 BUD31 YWHAE UBE2Z WDR1 RPL37A KRI1 PPP6C TJP2 ADAR PSMA6 CBX5 MRPL14 RFC5 ILF2 CPNE1 WAPL TIMM44 TUBB HNRNPF EIF4A1 TTLL12 IARS1 SMARCD2 MYEF2 DLAT COPB1 PAPSS1 CMSS1 PPIH HSPA9 ETF1 DNAJB2 TP53RK PYCR2 CRMP1 NNMT TRIP6 SYNCRIP PARP12 TRA2B YWHAH HACD3 KARS1 DDX51 RNPS1 UBE2O CPNE3 KIF23 ZNF326 RSL1D1 SPRYD3 GANAB EPRS1 MSH2 ABCE1 DPYSL2 NCKAP1 PFN2 RAB1A CALML5 DNAJA2 DMAP1 CRNKL1 VPS4B MCM4 KAT7 RPSA NANS DSC1 ACOT7 TOR1AIP1 LSM12 AHCTF1 AP3B1 ECHDC1 FBXO45 YWHAQ FUBP3 IGF2BP2 DNAJC9 CTBP2 AKAP8L PAK2 RPS17 FASN ANXA6 NMT1 RFC2 CLIC1 ERI1 REXO4 KRT6B GAPDH MTHFD2 KPRP MRPS7 DNAJA1 RAB14 IDH3B RPS16 PHPT1 RP9 DCD EDF1 PBRM1 ARHGDIA EXOSC10 TUBGCP3 PSMD2 RPS4X RPF2 SFN SLC25A3 FLII GPI NSF ATAD3A COPB2 FARSA HGS RAE1 WDR3 PDCD6IP TYMS C1orf35 DCAF13 METAP1 EHD4 DDX20 CPSF1 NDRG1 PDIA3 PPAT HNRNPK RPS27 RPL26 USP39 MRPS15 TACO1 SEC61A1 AAAS RANGAP1 SPTAN1 ROCK2 CSTB RCN2 DNM2 VIM MTPN MAGEB2 NAA50 DDOST PRKRA COTL1 AK4 EIF6 RPN1 EFTUD2 DLST PSMD13 SCFD1 CLPX ARGLU1 KIF2A PFKL PDLIM7 PPA1 FSCN1 MYL6 HINT1 PJA2 SRPRA GSTO1 PLCD3 MYH14 ZNF512 EPPK1 SDF2L1 RPL27 PFDN6 RPS19 LMNA NEK7 RRP12 POLR2C XPC IFI16 PAFAH1B3 LGALS7 BTF3 HSPA8 RPL18A LUC7L3 SRSF7 NAMPT SNU13 EIF2B4 RPL32 RAMAC DNAJC10 ACAT2 PDLIM5 PSMA5 P4HB RPAP3 GNL1 LANCL1 UBE2I CALU FEN1 RMP64 NNT CLIC4 RPS6 SRSF3 ACTN4 FBL HDLBP SNX18 ALG1 CPSF4 OSGEP PGAM5 BOLA2 RPLP2 FERMT2 CSDE1 PDIA6 RPS21 ILK TUFM CSNK1A1 MESD MRPL49 CKB RPL22L1 BAG2 STIP1 HDAC6 POR ANXA7 GMPPA ADNP COPA ESF1 ILF3 NXF1 RNH1 RARS1 POLD2 SETX PRDX5 TWF2 PLEKHA5 TPM4 CDV3 SNX9 HSP90B1 SMC3 TOP2A ZNF185 FRG1 RPL34 KRT18 SPTBN1 CDC37 EEF2 PPP1CA UNC45A SMC4 RBM12 TMSB4X STK4 RDH11 VARS1 ACIN1 BAZ1A C1QBP BLVRA CDC45 UBE2L3 PNKP PUM3 TCP1 EIF2B2 RPL19 PPT1 PURB PLK1 APRT CCT4 ATP6V1E1 RPL23A MTHFD1 SND1 NOL10 AATF FAHD2A LTA4H PELO HSD17B4 STT3B PWP2 SLC3A2 PRPF31 CAPN2 PCBP2 NAP1L1 SUGT1 RPS23 PSMG2 HNRNPA0 YTHDC2 TSLIG3A RTF2 NOP56 NOC3L PCNP AHNAK CHD1L HK1 MRPS26 NUP107 RBM34 ZC3H11A STOML2 PFKP DIS3 ACADVL PSMD10 CCT7 BOP1 DDX56 CAND1 RPS15A G6PD MAT2B DCAF8L2 CHTOP IPO9 VCP ATP5F1C LMAN1 NCBP2 SCD PNN SIN3A PKN2 NUMA1 RDX SPATS2 ETFB PTBP1 ETHE1 COX4I1 FHL1 BCLAF1 UBR4 SPTLC1 METAP2 NT5C SSU72 ACO1 FLNB CALD1 PYCR1 MRPL15 HUWE1 EIF4G2 RPA1 DDX6 GOLGA4 MAD2L1 TUBB8 SSR3 MYH10 PAICS SHMT2 ANKRD28 KIAA1217 AK3 PSMD1 SMCHD1 CBR1 ATP5PO RPL10A MCM2 HNRNPD ABCF1 RPS20 DDX21 WDR70 CSE1L WDR12 NOP14 THOC3 PRPF4 API5 DSP PSMA3 ANXA5 DNAJC21 TSLIG3B CACYBP ANLN FYTTD1 ATP5F1B SEC63 CPOX PDPR POLR1A CFL1 UFD1 ZMYM3 UAP1 RECQL TPM1 PTPN1 CNN1 WDR75 SEPTIN7 SLC25A5 ELOA ALYREF PKP1 CSRP1 GART CBX3 UHRF1 TIAL1 SERBP1 GMPS H1-10 PHF5A SREK1 HNRNPC AP2B1 DIMT1 TMSB10 S100A9 ASPH RPL12 AK2 KIFBP PSMD4 CRKL SUMO2 RCC1 CRIPT ACTR3 ZC3H4 ATP2A2 PPP2CB ENAH CTNND1 CS UBE2K GTF3C3 RPS3A MRPS23 IFT25 SUB1 PAPSS2 TUBA1C XRCC5 ATP5PF DDX54 PCNA ASS1 PSMD14 EIF4G1 LARP1 NCAPH SNX33 ERLIN1 PPP1R13L MTREX HADHA DYNC1I2 PSMA1 ALDH1B1 ARHGEF40 PSMC1 TST DDX24 YWHAB PTMA GATAD2A RPL7L1 HYOU1 STAU2 ELOC ARVCF TAGLN2 RCN1 QNG1 MTHFD1L RPL18 AP3D1 NSA2 SF1 CRTAP GOT2 NIT1 POLR2A EHD1 PDHA1 CNPY2 MRPL20 ATIC NUP155 ADD3 FKBP2 SEPTIN10 GPC1 MACROH2A2 ZNF280C DARS1 HP1BP3 SERPINB3 PHB1 FABP5 BRIX1 SRSF11 FTSJ3 CAPN1 ATP5F1A FECH CTSZ ARF6 NSUN2 AMPD2 P4HA2 NONO PTGES3 RBBP4 CLU DDX17 PHGDH MCCC2 DNAJB1 TEX10 ARPC1B SAE1 CDC5L GSTP1 RUVBL2 CPSF3 EIF3J DHX9 IARS2 PRKAA1 TENT4B EIF3E HNRNPA3 NES MSN MTCH2 PGM1 MCM3 UQCRC2 PMM2 ADSS2 TOMM34 CAST YTHDF2 DECR1 MRPS31 ZYX CLTC NT5DC2 RPL4 ACSL3 PRKDC PCBP1 SAMHD1 DRG1 NCAPG HNRNPH3 TOP1 NAT10 NOB1 NUDT21 RUVBL1 LAS1L HNRNPA2B1 EIF4B MFAP1 VDAC1 PDHB MYCBP2 SNRPD3 CPSF6 MRPL3 UTP23 CCN1 MYBBP1A PKP2 ARF4 ARHGEF2 DHX29 UTP20 SUPT16H AIMP2 MOV10 RPL35 POLRMT PHF6 YWHAZ CSRP2 BLVRB PPP6R3 CPS1 MRPS34 ARG1 SUCLG1 DEK RHOA RHOG DDB2 SBDS PRDX3 CHID1 TRMT112 CORO1B SEC31A SMC2 PXN GEMIN5 ACO2 MAP4 TSG101 CSTF1 KPNA1 NSD2 CKAP4 ABCF2 PSMD11 PSMC3 PRDX4 MANF CHD4 HADHB TXLNA PGK1 TRIP12 SRP68 SLC2A1 HIBCH CELF1 DDB1 RPL28 MAPK1 YARS1 RPS7 DBNL U2AF2 RAB10 ADPRS SIRT1 CCT8 NAP1L4 NKAPL AP2M1 FUS PSPC1 TCERG1 RPS3 RAN MKRN2 GLS LMCD1 DDX28 MRPS5 CCAR1 RRP8 UTP14A ALDOA DNMT1 LRRC40 CAPRIN1 LLGL1 DBN1 PABPC4 KTN1 ELAVL1 PKM CCDC6 RPS18 EIF2AK2 MYO1B POP4 NFXL1 HSD17B10 TXNDC5 NARS1 DICER1 DNAJC7 GNAI3 HEATR1 MISP COL8A1 XRCC6 CCAR2 SUMO1 TUBA4A PDCD11 PDE12 LYAR PRDX2 UGGT1 POLR2B SEC23B HSPA4 HSPH1 ATP1A1 RPL31 UGP2 RPL26L1 IQGAP3 EIF5 MCM6 GNL2 DDX39A UTP15 UTP4 GNPNAT1 EEF1A2 ZMYM4 TMX1 PYGL EIF2B5 DHX15 LRPAP1 DBI GTF3C5 POLR1C RPS13 TLN1 COX5B OSBPL3 AIP DPF2 G3BP2 FARSB RBM14 PPP2R1A COPG1 HSPA5
